Paper: PMC8523849 (part 3 of 6)
Source: Rummagene, which extracts columns of genes from supplementary tables. Genes are given as human symbols even where the study used another organism, and not in the table's order.

Column: Table_3.XLSX-Table_3-1-Unnamed_31
Caption: in a previous study (Guo et al., 2018). All gene signatures are listed in **Supplementary Table 3**  Click here for additional data file
Genes (200): PDLIM5 REG1A GSTO1 VTN NMT1 PDK4 ALDH9A1 LPIN2 ACSM1 JUP RBP4 DHRS7 XDH IGF1 GABARAPL1 BCAR1 CYP2S1 FMO3 TMBIM6 DHRS1 IL1R1 TMEM97 CYP1A1 DDC BLVRB ACO2 IRF8 GCLC SPINT2 DDT HES6 NDRG2 TYR ATP2A2 SERPINA6 PTGDS FABP1 LCAT ALDH2 GSTT2 PC GCKR NPC1 ITIH1 IGFBP4 ESR1 ARG1 ID2 PTGR1 CBR1 CDO1 ELOVL5 TPST1 DDAH2 GAD1 MCCC2 PPARD CDA PAPSS2 PEMT ATOH8 GNMT MARCHF6 CYB5A AP4B1 ENPEP BPHL NQO1 SLC35B1 GCH1 IGFBP1 BCAT1 PMM1 DCXR APOE FBLN1 GCNT2 GSS SLC35D1 F10 F11 MBL2 TAT TDO2 SLC6A6 POR LONP1 CYP2E1 FMO1 CYP27A1 PROS1 RAP1GAP CYP4F2 FAS FETUB MPP2 LEAP2 AHCY EPHA2 PLG DHPS MAOA SMOX ALDH3A1 PINK1 GSR SHMT2 UPP1 CYP2J2 CYFIP2 ACOX1 ABCD2 ETS2 SSR3 ADH5 TMEM176B UGDH NINJ1 CYP1A2 HGFAC PGD SLC6A12 ENTPD5 GSTA3 GART SERPINE1 ACOX2 PTGES3 TKFC PSMB10 RETSAT CASP6 MTHFD1 ADH1C EPHX1 CYP2C18 CA2 HMOX1 ABCC2 ABHD6 CCL25 PYCR1 GSTM4 FBP1 ARPP19 CAT ETFDH CD36 TGFB2 VNN1 ADH7 ACP1 NFS1 ACP2 SLC22A1 TTPA CFB AKR1C3 AQP9 KYNU CNDP2 SLC12A4 ABCC3 IDH1 HSD11B1 ASL ANGPTL3 AKR1C2 SLC46A3 PGRMC1 COMT HACL1 HNF4A HRG CES1 CYP17A1 TNFRSF1A SAR1B PTGES UPB1 ECH1 MAN1A1 ALAS1 SERTAD1 KARS1 HSD17B2 AOX1 ARG2 CRP ACOX3 SLC1A5 CROT MT2A FAH ITIH4 HPRT1 CSAD G6PC1 CYP26A1 PTS

Column: Table_3.XLSX-Table_3-1-Unnamed_32
Caption: in a previous study (Guo et al., 2018). All gene signatures are listed in **Supplementary Table 3**  Click here for additional data file
Genes (157): CA4 REEP6 HADH SUCLA2 MIX23 ACAT2 ERP29 ACAA1 UBE2L6 DHCR24 TP53INP2 GCDH CBR1 GAD2 PRDX6 CYP1A1 ECI1 ADIPOR2 METAP1 PDHA1 MIF H2AZ1 GAPDHS SDHC CRYZ HSD17B10 HCCS VNN1 FABP1 MDH2 GPD1 ALDH9A1 ACSS1 HSD17B11 CPT2 IL4I1 CD36 DLST RDH16 UROS CRAT ACOT8 RDH11 RAP1GDS1 HSD17B4 ENO3 UGDH APEX1 ECI2 ACADVL ALDH1A1 GABARAPL1 ACO2 CD1D ECH1 AUH DLD MLYCD ADH7 ENO2 BLVRA BPHL GLUL IDH3G HMGCL UROD ALDH3A2 FABP2 ACAA2 NBN BMPR1B SUCLG1 ACSM3 AQP7 SERINC1 MAOA ACOX1 HSDL2 HSP90AA1 SLC22A5 PPARA NSDHL ADH1C ACSL1 ACADL RETSAT D2HGDH CPOX CBR3 CYP4A11 ELOVL5 IDH1 HAO2 HSD17B7 HMGCS2 CEL LGALS1 GSTZ1 ACADM SMS MDH1 INMT FMO1 ALDH3A1 FH PDHB OSTC G0S2 ALAD ACSL4 ALDOA YWHAH CPT1A NTHL1 PCBD1 KMT5A FASN GPD2 HPGD PTPRG HSPH1 S100A10 BCKDHB HMGCS1 SDHD SDHA DECR1 ETFDH LDHA CA6 HADHB MCEE MGLL ME1 AADAT PSME1 HIBCH GRHPR ODC1 SUCLG2 AOC3 PTS TDO2 IDH3B CYP4A22 ACSL5 ECHS1 IDI1 LTC4S CA2 ADSL EHHADH ACADS EPHX1 ACOT2 NCAPH2 CIDEA

Column: Table_3.XLSX-Table_3-1-Unnamed_33
Caption: in a previous study (Guo et al., 2018). All gene signatures are listed in **Supplementary Table 3**  Click here for additional data file
Genes (200): ATP5F1B FDX1 PMPCA ATP5ME GPX4 ECH1 SLC25A4 OXA1L MRPS11 COX5B PDHX MRPL35 ACADVL HADHB NDUFS4 ATP5F1C NDUFA8 NDUFAB1 POLR2F CYB5A VDAC2 CYCS IDH3B PDHB COX17 TIMM13 CPT1A ATP5PF BDH2 TIMM17A MRPL15 PRDX3 ATP5F1A SDHD MDH2 ATP5PO SLC25A20 MTRF1 VDAC1 RETSAT RHOT2 MTRR ECHS1 HADHA AFG3L2 IMMT NDUFB3 IDH2 ATP5MF ACAT1 COX4I1 MRPS15 COX6C MGST3 PDP1 BCKDHA FXN NDUFS7 AIFM1 IDH1 COX8A ATP5MC3 COX7A2L SLC25A11 NNT ATP6V0C COXFA4 CYB5R3 MRPL34 ATP5F1E NDUFS1 ACAA2 UQCR11 MRPL11 NDUFS6 DLST ETFA TOMM22 HSD17B10 TIMM10 NDUFS2 ATP6V1G1 SUPV3L1 SURF1 NQO2 NDUFV1 BAX ATP6V1C1 ATP6V0B CS COX7B NDUFC1 TIMM50 OAT MRPS30 GPI ETFDH PHYH COX15 ATP5MC2 GOT2 ECI1 ETFB NDUFB5 GRPEL1 NDUFA2 ATP5F1D ACAA1 ATP6V1F ATP5MG NDUFA6 SLC25A3 NDUFB2 OGDH IDH3G NDUFA7 VDAC3 COX7C NDUFA1 ATP6AP1 HCCS COX11 MTX2 TCIRG1 LDHA COX6A1 TIMM9 OPA1 ISCA1 COX10 DECR1 RHOT1 NDUFB1 TIMM8B LDHB COX6B1 MFN2 NDUFC2 MRPS12 PHB2 NDUFV2 ACO2 ACADM ATP6V1D UQCRFS1 HSPA9 ALDH6A1 GLUD1 ATP6V1E1 ACADSB MDH1 ISCU ATP5PB PDK4 ALAS1 NDUFA3 ATP5PD UQCRC2 SLC25A5 UQCRB FH SUCLA2 NDUFS3 ABCB7 NDUFB4 TOMM70 COX5A LRPPRC UQCRH MAOB COX7A2 SLC25A12 POR PDHA1 NDUFA9 UQCRC1 SLC25A6 IDH3A ATP6V1H ATP5MC1 ATP1B1 NDUFB7 UQCRQ MRPS22 NDUFB8 ATP6V0E1 DLD CYC1 NDUFA5 DLAT UQCR10 CASP7 SDHB HTRA2 SDHC SUCLG1 NDUFS8 MPC1 SDHA NDUFB6

Column: Table_3.XLSX-Table_3-1-Unnamed_34
Caption: in a previous study (Guo et al., 2018). All gene signatures are listed in **Supplementary Table 3**  Click here for additional data file
Genes (200): GAL3ST1 HK2 TKTL1 TALDO1 PDK3 ENO1 AGL PC HAX1 MED24 ANG POLR3K MDH2 STC1 FBP2 PYGL ARTN TGFA LHPP XYLT2 CAPN5 PLOD1 CXCR4 GYS2 COL5A1 GPC3 GOT1 ALDH9A1 ALG1 NT5E RRAGD ZNF292 GALE SRD5A3 ADORA2B UGP2 PGM2 ALDOA GMPPA DDIT4 PFKFB1 TPST1 KDELR3 RARS1 PKM PSMC4 GPC1 GALK2 FKBP4 IER3 PGAM1 CD44 TPBG G6PD LCT B4GALT2 LDHA SLC16A3 SDHC TFF3 FAM162A ENO2 EGFR EFNA3 HMMR EXT2 P4HA1 DPYSL4 ALDH7A1 ECD PPFIA4 CHST2 AK3 SDC1 KIF2A ANKZF1 GNE B3GNT3 STMN1 IGFBP3 ISG20 CACNA1H SLC25A10 RBCK1 EXT1 NOL3 SDC3 ME1 SLC35A3 ERO1A CHPF TPI1 GUSB DCN GALK1 COG2 ELF3 MDH1 SPAG4 PYGB CITED2 GFUS MERTK CDK1 SOD1 EGLN3 ME2 AK4 SLC37A4 HDLBP GFPT1 CLDN3 GLRX CLN6 PGK1 MXI1 GNPDA1 MIF B3GAT1 CASP6 PHKA2 CHST1 B4GALT4 MPI PFKP NANP BIK NASP MET ARPP19 AURKA CYB5A GPR87 PLOD2 SDC2 COPB2 BPNT1 LDHC PPIA AKR1A1 AGRN FUT8 GLCE GCLC NDUFV3 IRS2 VLDLR CLDN9 CENPA ALDOB CHST4 SLC25A13 KIF20A PMM2 PKP2 IDUA GAPDHS RPE QSOX1 HSPA5 GMPPB PAM CTH SOX9 PAXIP1 IDH1 PRPS1 TGFBI GYS1 DEPDC1 B3GALT6 MIOX PGLS HOMER1 CHST12 DSC2 B3GAT3 P4HA2 SAP30 HS2ST1 CHPF2 PPP2CB ABCB6 HS6ST2 IL13RA1 VEGFA PGAM2 ANGPTL4 NSDHL LHX9 CHST6 STC2 DLD B4GALT7 B4GALT1 GOT2 NDST3 GPC4 VCAN TXN

Column: Table_3.XLSX-Table_3-1-Unnamed_35
Caption: in a previous study (Guo et al., 2018). All gene signatures are listed in **Supplementary Table 3**  Click here for additional data file
Genes (49): ATOX1 LSP1 SCAF4 ERCC2 GCLC HHEX PTPA TXN SRXN1 GLRX ABCC1 GCLM PRDX2 CDKN2D SBNO2 GPX3 LAMTOR5 PRDX1 EGLN2 SOD2 MPO NDUFS2 GPX4 HMOX2 GLRX2 PDLIM1 NDUFB4 NQO1 MGST1 PRDX6 PRDX4 G6PD PRNP JUNB TXNRD1 STK25 NDUFA6 SOD1 IPCEF1 CAT TXNRD2 MBP GSR OXSR1 MSRA FTL SELENOS PFKP FES

Column: Table_3.XLSX-Table_3-1-Unnamed_36
Caption: in a previous study (Guo et al., 2018). All gene signatures are listed in **Supplementary Table 3**  Click here for additional data file
Genes (199): DDB2 SLC19A2 RPS12 EPS8L2 CDH13 VAMP8 IL1A ZFP36L1 RPL36 CCNG1 COQ8A ERCC5 TP53 S100A4 CDKN1A PTPRE IP6K2 HBEGF RB1 TM4SF1 IRAG2 NHLH2 DCXR KLK8 FDXR IRAK1 PMM1 RAD51C RXRA CDKN2A PLK2 TSC22D1 PDGFA SDC1 ZMAT3 RPL18 JAG2 TP63 GPX2 ATF3 EPHA2 NUPR1 CEBPA SLC7A11 BLCAP H2AC25 TAP1 CD82 STOM HSPA4L TOB1 ABCC5 BTG2 CDKN2AIP CLCA2 AEN SERPINB5 IER3 RAB40C CCNK BTG1 PCNA ELP1 TAX1BP3 RACK1 SFN RGS16 ALOX15B PRKAB1 APAF1 TRIAP1 GADD45A HRAS INHBB CDKN2B CCND3 ABHD4 H2AJ FAS FOS SP1 XPC BMP2 TGFA BAK1 SLC35D1 FBXW7 GM2A CTSF VWA5A S100A10 KRT17 MXD4 LDHB TXNIP NOTCH1 SESN1 APP CYFIP2 EI24 FUCA1 IER5 RAD9A RRAD ABAT ANKRA2 LIF CGRRF1 DGKA PIDD1 DEF6 VDR STEAP3 CDK5R1 KLF4 ZBTB16 MDM2 DDIT3 RAP2B HEXIM1 RRP8 PROCR NDRG1 RETSAT CTSD TNNI1 PITPNC1 PTPN14 MKNK2 SPHK1 MXD1 FOXO3 OSGIN1 TCHH SAT1 PRMT2 TCN2 PPM1D ZNF365 PLK3 UPP1 CCP110 TRAF4 TPD52L1 ADA HMOX1 FGF13 RHBDF2 CASP1 BAX PPP1R15A TPRKB DNTTIP2 CSRNP2 RALGDS ISCU HDAC3 TRAFD1 BAIAP2 MAPKAPK3 SOCS1 F2R TRIB3 NUDT15 PERP H1-2 SERTAD3 RNF19B HINT1 NOL8 DRAM1 TNFSF9 GLS2 AK1 CCND2 TM7SF3 TSPYL2 NINJ1 POLH IFI30 ACVR1B FAM162A ST14 PLXNB2 TGFB1 RPS27L SLC3A2 PHLDA3 CD81 DDIT4 ITGB4 JUN SEC61A1 KIF13B RCHY1 EPHX1 WRAP73 WWP1 POM121

Column: Table_3.XLSX-Table_3-1-Unnamed_37
Caption: in a previous study (Guo et al., 2018). All gene signatures are listed in **Supplementary Table 3**  Click here for additional data file
Genes (158): DDX21 SIGMAR1 MSX1 STARD3 MGAT1 CREG1 HSPA13 RASGRP1 APOM AGO2 DNAJA1 EPHX1 FEN1 SULT1A1 SLC6A12 BID CDC5L PRKCD SELENOW NPTXR SLC6A8 MAPK8IP2 FURIN ICAM1 PRKACA MMP14 PPT1 ACAA1 CDK2 TUBA4A SQSTM1 TFRC CNP RPN1 CDO1 MRPL23 ALAS1 NPTX2 NTRK3 PRPF3 BSG FOS AMD1 IRF1 CXCL2 TYRO3 CLTB AP2S1 TCHH BTG2 CYB5B ALDOA HMOX1 SHOX2 CHKA TMBIM6 EIF5 CEBPG PPIF BCL2L11 ARRB2 CA2 H2AX FGF18 COL2A1 GCH1 HLA-F WIZ IL6 PTPRD CCK EIF2S3 STK25 STIP1 DGAT1 PPP1R2 OLFM1 CCNE1 IL6ST E2F5 PDLIM3 DLG4 TST PLCL1 CASP3 GLS SPR CHRNA5 FMO1 GAL JUNB LYN PPAT MAOA HNRNPU HYAL2 HTR7 CDKN1C MARK2 TARS1 GRPEL1 KLHDC3 CCND3 TACR3 PARP2 GGH ENO2 SOD2 ATP6V1F NAT1 AQP3 ASNS DNAJB1 CDKN2B BTG3 RHOB FKBP4 LHX2 KCNH2 TGFBRAP1 BMP2 RAB27A CYB5R1 POLE3 CTSV POLR2H POLG2 PSMC3 IGFBP2 GPX3 NXF1 RET ATP6V1C1 UROD SLC25A4 BAK1 PDAP1 GRINA ONECUT1 YKT6 TAP1 FOSB BTG1 CYP1A1 ABCB1 HSPA2 CLCN2 EPCAM NKX2-5 C4BPB NR4A1 RRAD ATF3 CDC34 RXRB NFKBIA NUP58 RFC4

Column: Table_3.XLSX-Table_3-1-Unnamed_38
Caption: in a previous study (Guo et al., 2018). All gene signatures are listed in **Supplementary Table 3**  Click here for additional data file
Genes (144): ZMIZ1 SRI SIPA1L1 COL3A1 TENT4A ADORA2B DBP SDC2 TOGARAM1 PHF3 KCNMA1 GCNT1 PDGFRB ITGB3 DDAH1 PLPP3 PPARG RUNX1 SFMBT1 ANXA2 VLDLR IGF1R NR1D2 DLG1 MAGI2 RGS4 MAP1B FZD2 ARHGEF9 ATRX KALRN PTEN EFEMP1 MAP2K5 SMAD7 SCHIP1 COL1A1 ATP2B4 PLCB4 BCKDHB FYN F3 DLC1 DYRK1A ADGRL2 MIOS APBB2 CAP2 PIK3R3 PTPRM RBPMS PMP22 BMPR1A AMPH ATP2C1 IRS1 GRK5 LDLR AGGF1 COL11A1 PIAS3 DMAC2L ERBB2 PTPN21 YTHDC1 PRKAR2B ACVR2A CDK13 TGFBR2 GJA1 NIPBL MTA1 TJP1 CDC42BPA MAPK14 MET RXRA LTBP1 KIT VAV2 PTGFR BHLHE40 NEK7 ANXA4 DAB2 SLC67A1 SLC7A1 BDNF HAS2 ABCC1 NFIB INSIG1 MGLL NR3C1 CCN1 RND3 ADD3 DUSP1 ICA1 COL5A2 MMP16 LAMC1 SYNE1 CAV1 PRDM2 INPP4B ATXN1 SMAD3 WDR37 AKT3 TGFBR3 MRPS31 NOTCH2 MYC PIK3CD SNAI2 SYNJ2 CDON MT1E ATP2B1 ID1 PRKCE SERPINE1 SCN8A CACNA1A NRP1 RASA2 FBLN5 COL1A2 CELF2 SCAF8 PEX14 NFKB1 MGMT LPAR1 FHL2 CITED2 PDLIM5 PRKCA SPOP ATRN CDKN1B IGFBP5 TFPI

Column: Table_3.XLSX-Table_3-1-Unnamed_39
Caption: in a previous study (Guo et al., 2018). All gene signatures are listed in **Supplementary Table 3**  Click here for additional data file
Genes (36): STC1 JAG1 TNFRSF21 POSTN VTN MSX1 PRG2 PDGFA LRPAP1 CXCL6 CCND2 SLCO2A1 SPP1 APOH TIMP1 S100A4 PTK2 THBD SERPINA5 VCAN LUM PGLYRP1 NRP1 COL5A2 PF4 FGFR1 KCNJ8 LPL COL3A1 APP ITGAV FSTL1 OLR1 VAV2 JAG2 VEGFA

Column: Table_3.XLSX-Table_3-1-Unnamed_40
Caption: in a previous study (Guo et al., 2018). All gene signatures are listed in **Supplementary Table 3**  Click here for additional data file
Genes (198): LPIN2 TRIM58 ACKR1 BSG SLC66A2 SLC30A10 ALDH1L1 C3 MARCHF2 GYPB ACP5 GYPA BCAM ALAS2 HBQ1 MBOAT2 UCP2 CLIC2 SELENBP1 BMP2K IGSF3 TOP1 TFRC NFE2 SYNJ1 ABCG2 SIDT2 TSPAN5 UROS ARL2BP RHD RAP1GAP SDCBP EIF2AK1 KLF3 DCAF10 HBD MARCHF8 DCAF11 FOXO3 SPTB SNCA MYL4 AQP3 SLC22A4 ACSL6 ARHGEF12 DCUN1D1 GCLC RAD23A CTNS BPGM UROD TMCC2 GMPS CIRSR MINPP1 GDE1 KLF1 TYR FECH TSPO2 RBM38 FBXO34 TAL1 PRDX2 HTRA2 ALAD NARF MOSPD1 PC GATA1 SLC10A3 GYPC ATP6V0A1 HTATIP2 FN3K NFE2L1 TCEA1 SPTA1 ADD2 H1-0 CPOX TNRC6B BACH1 RANBP10 ALDH6A1 KDM7A GLRX5 BNIP3L BTRC BLVRA CCDC28A OSBP2 MAP2K3 MFHAS1 ENDOD1 PDZK1IP1 MGST3 CAST SMOX MPP1 TRAK2 MKRN1 KHNYN ADD1 DAAM1 HAGH CDC27 HEBP1 CAT GCLM MARK3 SLC6A8 SLC2A1 KAT2B SLC6A9 SLC25A38 TMEM9B EPOR HBZ HBB ERMAP BLVRB NUDT4 PIGQ FOXJ2 ADIPOR1 TNS1 RNF19A LRP10 ICAM4 PSMD9 HMBS P4HA2 CTSE EPB41 RIOK3 SEC14L1 ANK1 CA2 TRIM10 CA1 DMTN SLC7A11 HDGF NEK7 SLC11A2 XPO7 FTCD ISCA1 LMO2 E2F2 MOCOS GYPE AGPAT4 ATG4A TFDP2 NR3C1 USP15 PICALM SLC4A1 EZH1 CDR2 LAMP2 H4C3 GAPVD1 RCL1 CLCN3 TENT5C RBM5 NNT KEL YPEL5 NCOA4 EPB42 FBXO9 SLC30A1 RNF123 RHCE FBXO7 CCND3 ABCB6 UBAC1 MXI1 OPTN ELL2 PPP2R5B SLC25A37 VEZF1 AHSP PGLS RHAG PPOX XK CTSB ASNS BTG2

Column: Table_3.XLSX-Table_3-1-Unnamed_41
Caption: in a previous study (Guo et al., 2018). All gene signatures are listed in **Supplementary Table 3**  Click here for additional data file
Genes (138): F8 MMP15 SIRT2 CPB2 DPP4 F12 MMP9 MMP2 LRP1 CAPN5 ITGA2 PROC USP11 MBL2 WDR1 TIMP3 C9 CAPN2 C3 CFI CSRP1 S100A1 BMP1 KLF7 APOA1 LEFTY2 CTSV TIMP1 FBN1 RGN CTSH CD9 ISCU F13B F3 HPN LGMN GDA ITIH1 ITGB3 CPN1 F2 C2 PEF1 MMP14 C1R GNB2 RABIF MSRB2 ARF4 FYN SERPINB2 GP1BA ANG SERPING1 CRIP2 PECAM1 ADAM9 CFD MAFF LTA4H FN1 SERPINC1 FURIN APOC1 DUSP6 KLK8 APOC2 SH2B2 A2M S100A13 FGA DUSP14 THBS1 C8B PLAT MEP1A F11 PLAU CFB CASP9 TMPRSS6 RAC1 PLEK OLR1 COMP VWF SERPINA1 GNG12 KLKB1 PREP RAPGEF3 C8G HMGCS2 LAMP2 PRSS23 TF C1QA CTSE F2RL2 HNF4A HRG CPQ PF4 PROS1 F9 PLG GP9 F10 GSN CTSB MMP3 SPARC PDGFB FGG MMP7 MASP2 TFPI2 THBD CFH C1S CTSO CLU SERPINE1 CTSK DCT ANXA1 HTRA1 ACOX2 MMP8 P2RY1 MMP10 PROZ APOC3 C8A MST1 MMP1 MMP11

Column: Table_3.XLSX-Table_3-1-Unnamed_42
Caption: in a previous study (Guo et al., 2018). All gene signatures are listed in **Supplementary Table 3**  Click here for additional data file
Genes (199): SERPINB6 DENND5A CDKN1C MAFF PRNP ENPP1 CCR4 IFITM3 IKZF4 SNX9 TNFRSF8 IL10RA UCK2 EEF1AKMT1 MYO1C SLC29A2 NCS1 ODC1 CCND3 SPRY4 AGER PLPP1 AMACR EMP1 FGL2 TNFRSF18 CD79B GADD45B RABGAP1L CDC6 POU2F1 LRRC8C CAPG TNFRSF9 IL4R WLS GPR65 P2RX4 RRAGD ICOS EOMES BCL2 GSTO1 MAP6 IKZF2 PHTF2 SPP1 SOCS2 TIAM1 IL2RB PUS1 PHLDA1 ITIH5 NDRG1 FAH PIM1 DCPS P4HA1 CD86 CXCL10 CAPN3 PLIN2 COL6A1 CD44 HOPX APLP1 ENO3 MAP3K8 SHE SPRED2 ARL4A SMPDL3A DHRS3 SNX14 HYCC2 IL1R2 NRP1 MUC1 COCH UMPS CSF1 F2RL2 SLC2A3 CSF2 ADAM19 PTH1R BATF3 PENK CST7 ITGAE TNFRSF21 BHLHE40 NFKBIZ CASP3 PNP PTCH1 KLF6 TLR7 PRKCH CDC42SE2 MYO1E IL13 BMPR2 BATF FURIN SLC1A5 TWSG1 CDCP1 XBP1 HUWE1 IL3RA IGF1R LRIG1 TGM2 TNFSF10 ETV4 PTRH2 ST3GAL4 LTB CYFIP1 PLAGL1 AHCY RNH1 ANXA4 ALCAM TNFRSF1B CA2 PTGER2 CCNE1 IFNGR1 HK2 LIF NCOA3 PLSCR1 ITGA6 SOCS1 ETFBKMT PLEC RHOH PRAF2 GALM NT5E CD83 GLIPR2 CTLA4 IL2RA SYNGR2 LCLAT1 AHNAK SWAP70 SELL GPR83 AHR ECM1 IGF2R CKAP4 ABCB1 RHOB GABARAPL1 PDCD2L GBP4 MYC DRC1 SELP IRF6 TNFRSF4 MAPKAPK2 CTSZ IL33R HIPK2 RGS16 NOP2 ITGAV S100A1 TRAF1 BMP2 IRF4 IL18R1 FLT3LG SERPINC1 SYT11 GPX4 CD81 SCN9A GATA1 SH3BGRL2 GUCY1B1 TNFSF11 SLC39A8 CCND2 IRF8 BCL2L1 IL10 NFIL3 CISH TTC39B MXD1 CD48 RORA

Column: Table_3.XLSX-Table_3-1-Unnamed_43
Caption: in a previous study (Guo et al., 2018). All gene signatures are listed in **Supplementary Table 3**  Click here for additional data file
Genes (112): EFHC1 HSD17B11 HACL1 NR0B2 GSTK1 GCLM NR3C2 IDH2 SULT1B1 CYP7A1 ABCA2 DIO1 NEDD4 ABCD1 PNPLA8 PECR PHYH GNPAT ALDH1A1 SLCO1A2 PEX1 MLYCD AGXT PEX16 RXRA ABCA1 ATXN1 CYP27A1 PAOX AQP9 SOAT2 DHCR24 NUDT12 ABCA8 CYP8B1 IDI1 SCP2 KLF1 LCK PEX11G AR ABCA4 LIPE ABCA5 ABCD3 LONP2 CAT SULT2B1 FADS1 CYP39A1 PXMP2 ACSL5 ACSL1 SOD1 ISOC1 ALDH8A1 CYP7B1 ABCA9 HSD17B6 CH25H BMP6 PEX6 BCAR3 ALDH9A1 RBP1 OPTN HAO1 ABCG4 RXRG HSD3B1 ABCG8 SERPINA6 CROT TFCP2L1 SLC27A5 HSD3B7 IDH1 FADS2 SLC27A2 ABCD2 AKR1D1 HSD17B4 AMACR PEX19 GC FDXR PEX7 PFKM SLC67A1 SLC23A1 APOA1 TTR NPC1 ABCA3 PIPOX PEX11A RETSAT SLC29A1 GNMT SLC35B2 EPHX2 NR1H4 ABCA6 CYP46A1 DIO2 BBOX1 PEX13 PRDX5 PEX12 NR1I2 SLC23A2 PEX26

Column: Table_3.XLSX-Table_3-1-Unnamed_44
Caption: in a previous study (Guo et al., 2018). All gene signatures are listed in **Supplementary Table 3**  Click here for additional data file
Genes (104): FABP6 STS IDH2 PEX13 CRABP2 CDK7 SULT2B1 MLYCD CTBP1 NUDT19 CRAT SLC25A4 ACAA1 SLC23A2 DIO1 SOD1 CEL HSD11B2 EHHADH EPHX2 MVP HSD3B7 HMGCL LONP2 ATXN1 ABCB4 IDH1 GSTK1 ALDH1A1 RXRG ABCD2 ISOC1 ABCC5 SLC25A19 SLC27A2 GNPAT ECI2 FDPS PRDX1 HAO2 RETSAT PEX11B CLN8 IDE DLG4 SCP2 CTPS1 PEX14 SEMA3C CLN6 HSD17B4 ECH1 ACSL4 VPS4B FADS1 HSD17B11 SCGB1A1 SIAH1 PEX2 CAT ESR2 PRDX5 SERPINA6 ABCB1 ALDH9A1 ABCD3 FIS1 CRABP1 NR1I2 ACOX1 CNBP ALB ITGB1BP1 SLC25A17 RDH11 PABPC1 BCL10 SMARCC1 CACNA1B HRAS ACSL1 ELOVL5 CADM1 ABCC8 TSPO TOP2A PEX11A PEX6 ERCC3 PEX5 ACSL5 ABCD1 YWHAH IDI1 TTR UGT2B17 ABCB9 SOD2 MSH2 ERCC1 DHCR24 DHRS3 SLC35B2 ACOT8

Column: Table_3.XLSX-Table_3-1-Unnamed_45
Caption: in a previous study (Guo et al., 2018). All gene signatures are listed in **Supplementary Table 3**  Click here for additional data file
Genes (200): TIMP1 CD47 FASLG TAPBP CCL5 KLRD1 WAS CXCL13 NME1 ABCE1 IL2RB RPS19 STAB1 KRT1 TLR3 CTSS SOCS1 LTB CCR1 DEGS1 IL7 MMP9 IL18 ETS1 CRTAM RIPK2 HLA-DMA IL13 HIF1A ELANE NOS2 CCL13 HCLS1 LCK CARTPT CCL7 IL4R GCNT1 PF4 WARS1 IL9 CSF1 IL12B IKBKB TPD52 IL4 LCP2 EIF3A BRCA1 NCK1 LY86 CD28 ICAM1 GPR65 MBL2 CD4 CAPG TAP1 ITGB2 CD1D F2R CD3G SRGN FYB1 CCL22 THY1 IL12RB1 CD8B TRAF2 IL10 IRF7 IL15 HLA-DMB ZAP70 APBB1 NPM1 IL11 HLA-A FCGR2B CD40LG CD79A F2 HLA-G CCND3 CD2 NCR1 STAT1 MAP4K1 CD40 SPI1 TLR2 EIF3J IL2RG CCL4 IRF4 UBE2D1 HLA-E EIF4G3 IL12A HLA-DOA IL6 AARS1 TLR6 RPL9 IFNG HLA-DOB MAP3K7 TRAT1 CCND2 GZMB IL2RA EIF5A IFNAR2 PTPRC CXCR3 IL27RA CCL19 GZMA GBP2 PRF1 ITGAL AKT1 MRPL3 TLR1 IL16 CD3E IL1B IFNGR1 FGR RPS9 IFNGR2 FLNA BCL3 SIT1 CD7 HDAC9 HLA-DRA TGFB2 NCF4 CXCL9 TNF ACHE LY75 GLMN SOCS5 CD3D CCR5 CD96 GALNT1 ST8SIA4 RARS1 BCL10 TGFB1 CSK CD8A IL18RAP CFP CCR2 CD86 PRKCB LYN RPL39 B2M LIF CD80 PTPN6 ICOSLG HLA-DQA1 CDKN2A RPL3L TAP2 IRF8 CD247 DARS1 EREG ITK STAT4 BCAT1 INHBB IGSF6 FAS ABI1 CCL2 PSMB10 ELF4 EIF3D IL2 MTIF2 EGFR PRKCG DYRK3 NLRP3 C2 INHBA UBE2N RPS3A JAK2 CCL11 ACVR2A CD74

Column: Table_3.XLSX-Table_3-1-Unnamed_46
Caption: in a previous study (Guo et al., 2018). All gene signatures are listed in **Supplementary Table 3**  Click here for additional data file
Genes (135): GRM8 ZC3H14 PRM2 SIRT1 HOXB1 CLPB IL13RA2 PGK2 ALOX15 PHKG2 PAPOLB TEKT2 IDE HSPA4L CAMK4 SYCP1 IP6K1 ODF1 NCAPH MEP1B POMC ACE CSNK2A2 DNAJB8 ADAM2 IFT88 CHFR JAM3 ACKR5 SHE CHRM4 TOPBP1 STAM2 TTK OAZ3 ADCYAP1 CDKN3 HBZ PEBP1 GAPDHS BUB1 DBF4 MAP7 NPHP1 STRBP CLGN VDAC3 TSN DMRT1 NEK2 AGFG1 DDX25 SPMAP2 MTNR1A LPIN1 SLC12A2 TNP1 CNIH2 HSPA1L YBX2 DDX4 PIAS2 DPEP3 ZC2HC1C CLVS1 CST8 PCSK1N ART3 ELOVL3 H1-6 TNNI3 PSMG1 GFI1 RPL39L PRKAR2A CCT6B ACRV1 SPATA6 DMC1 KIF2C AKAP4 PCSK4 EZH2 TLE4 GSG1 SCG3 NF2 TULP2 HSPA2 ARL4A SCG5 ACTL7B CCNA1 MLF1 TALDO1 RAD17 PACRG ZNRF4 ACRBP NEFH DCC BRAF SEPTIN4 CCNB2 SNAP91 TCP11 TKTL1 COIL GSTM3 NAA11 RFC4 GAD1 AURKA MAST2 ADAD1 GMCL1 PGS1 CDK1 MLLT10 LDHC HTR5A TNP2 CRISP2 TSSK2 SLC2A5 PHF7 PARP2 NPY5R ZPBP PDHA2 TUBA3C NOS1 MTOR CFTR IL12RB2

Column: Table_3.XLSX-Table_3-1-Unnamed_47
Caption: in a previous study (Guo et al., 2018). All gene signatures are listed in **Supplementary Table 3**  Click here for additional data file
Genes (200): CCSER2 ANGPTL4 ADGRL4 INHBA AKT2 FBXO4 PRELID3B PRKG2 APOD TLR8 PRDM1 ADAMDEC1 GLRX TSPAN13 PIGR PRRX1 GPRC5B CIDEA GALNT3 EPB41L3 TSPAN7 CBR4 NR0B2 SCN1B SPP1 SLPI BTBD3 MAP7 MAP3K1 CROT GYPC ALDH1A3 GADD45G CFHR2 ITGBL1 TNNT2 CLEC4A GNG11 ZNF277 KCNN4 WNT7A C3AR1 CCND2 ADAM17 RELN KLF4 PSMB8 MAP4K1 NRP1 VWA5A ENG IL36R IL7R LAT2 TRIB2 MTMR10 GFPT2 PDCD1LG2 G0S2 CCL20 PTGS2 PTCD2 ANXA10 TSPAN1 SCG5 CD37 BPGM DOCK2 SEMA3B HOXD11 CBX8 FCER1G LCP1 MAFB USP12 ALDH1A2 PPP1R15A TRIB1 BTC USH1C SCG3 PECAM1 PLAT SNAP25 CFH TPH1 ITGB2 STRN DUSP6 ANO1 BIRC3 HDAC9 IL1B PTBP2 TNFRSF1B SATB1 AKAP12 CA2 TMEM100 LY96 HBEGF CXCR4 ETV1 PCP4 CMKLR1 EPHB2 DCBLD2 ERO1A CBL PLAU AVL9 ETV5 F13A1 MMD CTSS FUCA1 YRDC EREG MPZL2 ATG10 RBP4 MMP9 ETV4 H2BC3 NIN IGFBP3 CSF2 NGF MYCN TNFAIP3 ZNF639 IKZF1 IL33 RETN RBM4 LAPTM5 FGF9 ETS1 ABCB1 MMP10 ITGA2 ST6GAL1 IL2RG ADGRA2 RABGAP1L SOX9 GUCY1A1 TMEM158 CSF2RA PPBP SNAP91 ADAM8 ACE GPNMB JUP WDR33 ANKH SPON1 CPE PLAUR IRF8 TMEM176B SPRY2 MALL MMP11 F2RL1 CXCL10 PEG3 PTPRR GABRA3 AMMECR1 IL10RA EMP1 LIF NAP1L2 ID2 PLVAP TFPI ARG1 TOR1AIP2 DNMBP FLT4 SERPINA3 KIF5C IGF2 CDADC1 SDCCAG8 HSD11B1 EVI5 NR1H4 SPARCL1 RGS16 PCSK1N CFB CAB39L TMEM176A TRAF1 BMP2 HKDC1 PLEK2

Column: Table_3.XLSX-Table_3-1-Unnamed_48
Caption: in a previous study (Guo et al., 2018). All gene signatures are listed in **Supplementary Table 3**  Click here for additional data file
Genes (200): CACNA1F KCNMB1 CD80 MFSD6 NGB CAMK1D TNNI3 LYPD3 PDK2 ITIH3 SELENOP COQ8A RYR2 FGF22 IFI44L FGF16 LGALS7 KLK7 RYR1 C5 HTR1D FGGY PRKN COPZ2 TFAP2B KRT1 MYOT SLC6A3 PDCD1 COL2A1 UPK3B CPB1 IRS4 PKP1 TENT5C KLK8 CCNA1 LFNG MX1 PDE6B NR4A2 TCF7L1 STAG3 ACTC1 SOX10 SCGB1A1 SCN10A MYO15A CYP11B2 SHOX2 GPR3 CNTFR TENM2 KRT4 HSD11B2 ABCB11 TGFB2 FSHB CYP39A1 VPREB1 KRT13 NOS1 RGS11 BRDT SPTBN2 CLSTN3 TFF2 EDN2 PTPRJ SLC30A3 PNMT CPEB3 GTF3C5 YBX2 GRID2 NPY4R DTNB IL5 PRODH ATP4A CHRNG INSL5 GAMT KCNE2 THRB KCND1 TG SSTR4 AMBN EDN1 PTGFR HTR1B NTF3 ARHGDIG KCNQ2 SMPX IDUA PAX3 P2RY4 IFNG SNCB YPEL1 MAST3 TLX1 TFCP2L1 MEFV SLC16A7 ZNF112 NUDT11 ZC2HC1C VPS50 GP2 ASB7 WNT16 NR6A1 CLDN8 SLC38A3 PAX4 CAPN9 KMT2D RIBC2 ATP6V1B1 CCR8 TGM1 THNSL2 ENTPD7 MSH5 PROP1 SLC5A5 P2RX6 SLC12A3 MAGIX CKM TSHB SLC29A3 KCNN1 CALML5 BARD1 EFHD1 HNF1A SKIL CELSR2 MYH7 CLDN16 FGFR3 UGT2B17 DCC PCDHB1 AKR1B10 ABCG4 PLAG1 ALOX12B BTG2 ZBTB16 CDH16 TCL1A TAS2R4 BMPR1B SIDT1 DLK2 GPRC5C KRT5 CD207 CD40LG RSAD2 CALCB GP1BA SPRR3 CPA2 ARPP21 SNN MTHFR SYNPO EPHA5 GPR19 SERPINB2 IL12B CCDC106 SGK1 CLPS MACROH2A2 CDKAL1 SLC6A14 SERPINA10 EDAR KLHDC8A KRT15 OXT EGF NPHS1 IGFBP2 ADRA2C CHST2 NRIP2 SPHK2 ITGB1BP2 CACNG1 SLC25A23 GDNF TEX15

Column: Table_3.XLSX-Table_3-1-Unnamed_49
Caption: in a previous study (Guo et al., 2018). All gene signatures are listed in **Supplementary Table 3**  Click here for additional data file
Genes (40): PAX6 G6PC2 FOXA2 PDX1 VDR SPCS1 NKX6-1 NEUROG3 SRP9 NEUROD1 NKX2-2 STXBP1 PKLR MAFB DCX PAK3 PCSK2 SRP14 DPP4 PCSK1 FOXO1 AKT3 LMO2 INSM1 SYT13 SLC2A2 SST PAX4 ABCC8 SEC11A IAPP INS SRPRB GCG GCK ISL1 HNF1A SCGN CHGA ELP4

Column: Table_3.XLSX-3-2-Table_3-2_The_signatures_used_in_T_cell
Caption: in a previous study (Guo et al., 2018). All gene signatures are listed in **Supplementary Table 3**  Click here for additional data file
Genes (24): ITGAE SELL CD3G ENTPD1 IZUMO1R FOXP3 IL12A LRRC32 TNFRSF18 CTLA4 CD3E TNFRSF4 CD4 STAT5B CD5 TGFB1 IL10 CD3D IL2RA NT5E LAG3 EBI3 LGALS1 STAT5A

Column: Table_3.XLSX-3-2-Unnamed_1
Caption: in a previous study (Guo et al., 2018). All gene signatures are listed in **Supplementary Table 3**  Click here for additional data file
Genes (25): FASLG TNFRSF4 CD27 CD8B PRF1 CD8A CTLA4 LAMP1 IFNG CCR7 BTLA EOMES GZMA TNFRSF9 ICOS TNFRSF18 LAG3 IL2RA HLA-DRA CD40LG CD47 CD3E CD69 GZMB GNLY

Column: Table_3.XLSX-3-2-Unnamed_2
Caption: in a previous study (Guo et al., 2018). All gene signatures are listed in **Supplementary Table 3**  Click here for additional data file
Genes (15): PTGS2 TIGIT CSF2 MIF FOXP3 CD274 IDO1 CXCL8 CXCL5 LGALS3 CTLA4 PDCD1 ENTPD1 CXCL12 VEGFA

Column: Table_3.XLSX-3-2-Unnamed_3
Caption: in a previous study (Guo et al., 2018). All gene signatures are listed in **Supplementary Table 3**  Click here for additional data file
Genes (29): PFKP E2F1 ADORA2B ADORA2A ZFP36L1 EGR1 DUSP6 EGR3 FYN NFATC1 HSPA1A SLC29A3 NR4A2 NR4A3 IRF4 EGR2 GCH1 GADD45B JARID2 F2R RNF19A E2F2 NDRG1 TNFSF11 CTSE RGS16 RNF128 HLF LAG3

Column: Table_3.XLSX-3-2-Unnamed_4
Caption: in a previous study (Guo et al., 2018). All gene signatures are listed in **Supplementary Table 3**  Click here for additional data file
Genes (20): IL1A GZMB CCL4 FASLG GZMK IL1B CCL3 TNF PTGS2 TLR4 CCL20 IL6 GZMA GZMH IL2 TBX21 CCL2 PRF1 CD8A IFNG

Column: Table_3.XLSX-3-2-Unnamed_5
Caption: in a previous study (Guo et al., 2018). All gene signatures are listed in **Supplementary Table 3**  Click here for additional data file
Genes (69): CCL5 CFD IL11 CXCL8 AGT KLF15 ANGPTL4 AHSG CEBPD HGF DKK1 FABP4 IL6 CTSS PPARG S100A12 GH1 ADIPOQ GHSR MPO BMP4 RARRES2 IGFBP4 ACACB LEP IGFBP7 FGF2 CRP ANGPTL3 LGALS3 ANGPTL6 MIF FGF21 IGFBP1 CEBPA PPARGC1A FASN IGFBP3 ESM1 CCL2 CCND1 GCG LPL CDK4 FGF1 SREBF1 SLC2A4 GHRL CEBPB LIPE CTSD LCN2 INS DPP4 IGFBP6 E2F1 TNFRSF9 ICAM1 TNFSF13B IL10 IRS2 ANGPT1 CSF1 RETN ANGPT2 LIF FGF23 AXIN1 IGFBP2

Column: Table_3.XLSX-3-2-Unnamed_6
Caption: in a previous study (Guo et al., 2018). All gene signatures are listed in **Supplementary Table 3**  Click here for additional data file
Genes (20): BPGM PGAM2 HK2 ENO2 TPI1 PGK1 PGM3 PGK2 ALDOB PGM2 PFKL GALM ENO1 GPI HK3 PGM1 ALDOA GCK PKLR ALDOC

Column: Table_3.XLSX-3-2-Unnamed_7
Caption: in a previous study (Guo et al., 2018). All gene signatures are listed in **Supplementary Table 3**  Click here for additional data file
Genes (26): ACLY FH MDH1B IDH3A ACO2 SUCLA2 DLAT SDHB CS PDHB DLD MDH2 IDH2 ACO1 DLST SUCLG1 PDHA1 IDH1 SDHA IDH3G IDH3B SUCLG2 PC SDHD OGDH MDH1

Column: Table_3.XLSX-3-2-Unnamed_8
Caption: in a previous study (Guo et al., 2018). All gene signatures are listed in **Supplementary Table 3**  Click here for additional data file
Genes (10): RBKS G6PD PRPS2 TALDO1 RPIA TKT PGLS RPE PRPS1L1 PRPS1

Column: Table_3.XLSX-3-2-Unnamed_9
Caption: in a previous study (Guo et al., 2018). All gene signatures are listed in **Supplementary Table 3**  Click here for additional data file
Genes (16): PGM2 PYGL GBE1 GYS2 PHKG1 AGL PHKA1 GYS1 PHKB PYGM UGP2 PHKG2 GSK3A PGM3 GSK3B PGM1

Column: Table_3.XLSX-3-2-Unnamed_10
Caption: in a previous study (Guo et al., 2018). All gene signatures are listed in **Supplementary Table 3**  Click here for additional data file
Genes (8): HAVCR2 GPNMB SOAT2 ADAMTS6 SPRY1 NIBAN1 GADD45B NRN1

Column: Table_3.XLSX-3-2-Unnamed_11
Caption: in a previous study (Guo et al., 2018). All gene signatures are listed in **Supplementary Table 3**  Click here for additional data file
Genes (7): TBX21 EOMES FASLG GZMH GZMA PRF1 GZMB

Column: Table_3.XLSX-3-2-Unnamed_12
Caption: in a previous study (Guo et al., 2018). All gene signatures are listed in **Supplementary Table 3**  Click here for additional data file
Genes (20): ISG15 RTP4 IFI44L RIGI IL15 TREX1 MX1 IFIH1 ADAR IRF1 APOBEC3G OASL MCOLN2 TENT5C TLR3 IFITM3 IFITM2 IFI6 LY6E NAMPT

Column: Table_3.XLSX-3-2-Unnamed_13
Caption: in a previous study (Guo et al., 2018). All gene signatures are listed in **Supplementary Table 3**  Click here for additional data file
Genes (7): CXCL9 SMAD7 CD274 STAT1 CXCL10 IFNG IRF1

Column: Table_3.XLSX-3-2-Unnamed_14
Caption: in a previous study (Guo et al., 2018). All gene signatures are listed in **Supplementary Table 3**  Click here for additional data file
Genes (42): TRADD FASLG CCR6 SRC ITGA6 IL10RA SLC2A1 NFATC1 IL4 IFNG IL2RA ALDOA JUN TRAP1 IL13 TP53 MIF FKBP4 MAP2K1 NFKB2 FAS GAPDH TNF SLC2A3 MAP2K2 IFNB1 CSF2 ITK BCL2 TGM6 IL1R1 BCL2L1 CXCL8 MAP3K5 IL6R TNFSF10 IL5 VEGFA NFKBIE FOS TNFRSF1B CEBPB
